Paper: PMC7930052 (part 1 of 2)
Source: Rummagene, which extracts columns of genes from supplementary tables. Genes are given as human symbols even where the study used another organism, and not in the table's order.

Column: 41467_2021_21707_MOESM6_ESM.xlsx-All_TSGs-Unnamed_1
Caption: We found a subset of low density H3K**4**  Supplementary Data 4
Genes (993): DCT, B3GNT5, CBFB, ABCA10, DOP1A, POLD3, CARMIL2, OR2T35, RBM10, SEC63, BRWD1, ZSWIM8, VHL, GATA3, LARP4B, RC3H2, BCL10, CEP290, PPP6R1, DNMT3A, CUL2, SMARCB1, CPEB4, AFF4, TNIK, BCORL1, KPLCE, ARHGAP5, IGSF1, ARID1B, PTPN12, RBM46, CFHR4, ASH1L, TGFBR2, CTDNEP1, ADAM23, ZBTB44, ING1, MFRP, ZFX, MYBL1, CCDC38, NRP2, EME1, MED6, DMWD, E2F8, SCAF4, PTCH1, ALDOB, EPG5, CFAP47, PAFAH1B2, GPR174, UNCX, LANCL3, MSL3, RNASEH2B, POLDIP3, OR4F5, ARID5B, ARHGEF25, CUX1, CPEB2, PNISR, RPL22, GNA13, QSER1, AAMP, SENP8, NCAPH2, TMPO, LARP7, ARAP2, SNAP29, DAZAP1, ZMYM4, KRTAP19-2, WDR33, SRPX2, LRPPRC, ZNF750, IK, ANKRD12, C2CD5, STAU2, CERK, PAQR3, SP3, ARRDC3, PLCB3, ZNF292, PIM2, SCRN3, USP6, RAD9B, WWC2, CRISPLD1, OBSL1, BIRC6, TEX26, TTPAL, CBLN3, SAMHD1, ZMAT1, HAS2, SMC4, NIPA2, CTSF, LPAR3, CNOT6, WT1, ARHGAP33, FUNDC1, CMAS, HECTD1, TFG, APC, TRIP13, ESRP1, PPM1D, DMXL2, EXO5, CCDC39, HPSE2, CLGN, GGCT, MCRS1, BTBD7, CDH24, ELOA, MKRN1, PPP1R3C, SLC30A1, GPSM2, MBD6, FOXE3, PRPF38B, PADI2, SLC9A9, SESTD1, TBR1, ANO3, HNF1A, PKN2, CDC27, STK4, SMAD7, INTS8, SMARCA1, ARPP21, DNAJC1, CPB1, BCL9, SAMD4A, MRTFB, SMG1, GLT8D1, RNF43, MSX1, TSC2, RCOR1, AOAH, NEK9, PBRM1, STX5, ABCA5, PHF6, SLC9A1, ATRNL1, PSTPIP1, ACVR2A, WNT16, IRF2BP1, VSTM2A, TREH, ARHGAP26, ITSN1, TMEM131, YLPM1, CCAR2, PSCA, SMARCD2, CASP8, KHDC4, NRIP1, TGIF1, PDS5B, ARAF, PRKCE, NAMPT, ARHGAP35, DLG1, DAAM1, MIB1, TMEM121B, SUPT6H, CTH, TTK, CYP8B1, ZFP36L2, SLC7A13, TTYH1, IDH2, TCF7L2, PHGDH, TNPO1, GPR141, RBM47, PTPN3, GPRASP1, ANAPC4, ARID1A, TBL1XR1, MLF1, RPS6KA3, FAM53C, MFAP1, NFKB2, DHX15, ID3, CHD9, TSG101, MTX1, MFSD8, CLSPN, MBNL1, INPP4B, INPP4A, MAST2, CHD3, INO80, DEPDC5, INTS4, MEDAG, ZFHX3, PARD3B, PSIP1, ATAD2, AFDN, SPTY2D1, RFX7, MARK2, ACSM3, CCDC9B, LONRF2, KHSRP, STK11, CCDC171, AQP2, EIF2AK3, PLA2G15, TEAD1, PRKAR1A, ZMYM3, CCDC120, ACVR1B, DDO, GUSB, PABPC3, NFE2L3, PPP1R3D, FAM222B, POFUT4, GRXCR1, NRK, UNC13C, HPS1, TBC1D10C, FOXA1, UBE2T, MICAL1, PAWR, MARF1, MPZ, GOLIM4, ERO1B, NIPBL, CSNK2A1, CDC50A, METTL1, CNIH1, CNTLN, JOSD1, RPL5, RIC3, COQ9, SLC23A2, PPFIA4, NME5, TRAF3, DOCK11, ZMYM2, ZNF225, MAP3K1, MXRA8, NCOR1, NR3C1, CASK, ACBD4, BABAM2, FBXL17, MYCN, EOMES, RHBDL3, SETDB2, RXRB, SLK, FN3KRP, SYCP2, ANXA7, FUBP1, BMP5, FHIP1B, STAG2, TRIP12, R3HCC1L, CCDC30, YTHDC1, BRCA1, SPRED2, AMY2A, MAP4K4, CTSK, PRKRA, TAF1B, MED23, PPP1R13B, ARHGAP12, CDH1, ZNF658, PYCARD, KLHL8, EBF2, PSKH1, BRSK1, YEATS4, ATG5, CTNND1, OCIAD2, MAZ, YWHAE, MTO1, FBXL19, TFAM, DYRK1A, ADPGK, HNRNPUL2, SELP, ASXL1, COL4A2, RB1, NUP205, RGPD4, NOTCH2, CFI, NLRC5, CFAP418, ANKIB1, SUFU, KANSL1, DDX4, DEFB113, VEGFB, HSP90AB1, RUFY2, CCDC88A, MGAT2, C16orf86, SEC22A, PAN3, C1QA, RALGAPA1, NELL1, SLC6A14, SENP6, ZFYVE9, TACR1, RUNDC1, FXR1, SUCNR1, FBXW7, TNFRSF18, MGAT4C, MMP10, SPAG4, PRDM5, RXRG, HECA, EPHA5, TSGA10, ACSS3, FOXQ1, NOTCH1, DCHS1, ENO2, HERC4, ATRX, GAPVD1, MBD1, CNGA2, CTNNA1, ADAM33, ZDHHC13, CTCF, UPF3B, ASXL2, GNG2, CREBBP, SEL1L, TLCD3B, SLC25A51, PLEKHM3, KANSL1L, POLA2, WBP1, GIGYF2, GNB4, EGFL6, MRPS31, SLC16A10, RPL18, IFNGR1, TNRC6A, MRPL24, ARHGEF6, TRDN, RAPGEF6, EIF3J, CASC3, EML4, CHD2, NSD1, TBC1D19, CASZ1, CLASP2, IAH1, SAV1, BLTP3B, KLRC2, NCOA2, KDELR3, KCNJ9, HOXD9, HERC1, RBFOX2, MYO6, ZNF492, MGAT5, BAG6, FAS, AMER1, ZFY, TMED10, SLC26A7, BAZ2B, INPPL1, FAT1, SNAPC1, RASA1, CDC73, ZNF654, AMOT, JUN, KBTBD4, ATR, INO80E, ADAMTS20, PHAF1, TRAPPC8, PEX2, GGNBP2, PEX1, ERBIN, LEMD2, POGZ, TBKBP1, ITFG1, MAP7D1, RBM5, USP29, SIK3, GRPEL2, RTN3, DEFB123, EPB41L4A, UTY, CEBPA, HNRNPD, TLR9, TNRC18, SLC4A7, STEAP1B, ARID4B, PRKCD, DALRD3, IWS1, SRSF11, SMURF2, RNF111, TMTC3, RBBP6, ABRAXAS1, MORC4, ELF1, EP300, PRIM1, MAGED1, NOTCH3, UBXN2B, RBM15B, DNAJC11, MYG1, TOP1, BMPR2, PLCL1, MDFIC, TINAG, KDM5C, RIMS1, KMT2C, SOX9, NELL2, PYGO2, C1orf53, PDE6A, ARID2, MEF2B, CCPG1, GPS2, LAMA2, ZC3H18, SMAD4, CCBE1, DNM1L, CERS3, ABHD16A, E2F5, YBX2, TCF4, ATP8B4, RGS22, KCNIP2, NRBP2, CDC25A, FIBP, NF1, MLLT10, WHR1, TCF12, CIC, IL25, ANKRD46, RABL6, ARHGAP27, ADNP2, APPBP2, IGFN1, DDX3X, KAT6A, FAM135A, RGS12, TMCO2, USP9X, CEP128, SUZ12, ABL2, JAK1, MTRES1, KEAP1, TSPYL2, CACNA1H, TYRP1, NF2, NUCKS1, SCAF1, ARFGAP3, ACADVL, CABYR, MAP7D2, BRD7, PHACTR4, CSMD3, EIF5A2, AP4E1, DACH1, PRRC2C, ZNF318, LUC7L2, CNOT1, CHD8, TFDP2, CR1, IRF2BP2, MSH2, ZNF568, C14orf93, NFATC4, FANCM, TAB3, KMT2B, KRTAP9-8, API5, WWC1, TMEM63A, VPS13A, PIGH, DDX5, ZNF395, CDKN1B, KMT2E, WNT1, TRIM72, FBXO34, SLC35F1, ATG14, DPY19L4, HLA-B, ZFP36L1, DNER, ITPR2, TIGD4, HMCN1, SPCS1, CAMTA2, ATM, CCND3, RASA2, FAM153A, ZNF687, SLC35B2, BCOR, BRCA2, SMAD2, SFPQ, FREY1, GALR3, CYLD, SRSF1, TAOK1, TRIM59, TOR1AIP1, SWAP70, AKR1C2, MGA, ZNF12, PRDX1, BICRA, RTL6, GSK3B, GPM6A, TENT2, PCNX1, RBMX, PHF14, CUL3, CDKN2A, PUS7, ZNF319, UBN2, NCOR2, RBM15, RTF1, ATF7IP, TMEM70, AXIN1, LRFN4, WAC, BLMH, COPG2, KRTAP4-6, NKX6-1, PTN, RAVER1, FSIP2, NTRK2, NDUFA8, INTS13, STIP1, SETD2, LRIG3, PIP4P2, DEFB115, RASSF7, GPR88, TBX3, CMPK1, ADAMTS19, PHF20L1, C8orf34, B2M, KRT222, DST, KDM3B, NIT1, NEUROD2, USP28, SENP3, SHANK1, SPTAN1, PPP1R21, CACNB4, STIL, CDKN2C, EML5, AMOTL1, CCL8, CACUL1, BCL7C, CNOT3, KDM3A, RMDN3, NUDT19, CXorf58, TOP2B, NEXN, ISY1, SH3PXD2A, COL9A2, OR7C1, GSE1, ACY1, THRAP3, C10orf88, HIGD2A, ADNP, NEUROD6, SGMS2, ZNF142, BTG3, ZNF222, FOSL2, LIN28B, DYNC1LI2, RASAL2, PHC3, CCDC18, DENND4A, PLK2, DENND6A, MYEF2, SPRED1, AKIP1, NECAB1, TAF3, CCNQ, SMARCA4, KCNT2, SULT1C3, IFNGR2, PTEN, ABTB3, THUMPD3, MAP3K13, BAX, NAA25, IRF6, MCPH1, GCC2, PCDH7, PAX2, PPP1R1B, RHOXF2, MOAP1, RANBP3L, LIMCH1, SCHIP1, MEN1, BRWD3, LCE5A, CHPF2, SENP7, STXBP2, HAUS8, TNRC6B, NUP98, HGF, AJUBA, ZC3H13, NDUFC2, CHLSN, ZNF146, RECK, NFE2, DNAJB13, DIP2C, CDH7, CHRDL1, HLA-A, PXK, PCBP2, PIK3R3, PLEKHA6, MAP3K4, KLHDC8B, FN1, HPR, PKP4, CTCFL, PARP2, PKD2, HEPACAM2, TEX11, MALT1, SLTM, TCERG1, ANKRD44, MCM7, FGFBP1, KDM6A, HS6ST1, BIN2, ING5, PRMT2IP, BMF, LUC7L3, CCDC15, PRDX3, BTAF1, MED1, RSRC1, ZNF451, KBTBD7, ACIN1, ZNF234, ZBTB11, SLC10A3, CEL, EEF1A1, JMJD1C, HLA-DRB1, TM9SF3, TIGD7, SPEN, STX7, GDPD3, MAP2K4, CDK17, POGLUT1, CDKN1A, FGB, WDR47, FEZ2, HDAC2, EMG1, RTN4IP1, UBR5, RPS6KB1, WWP1, MLH1, SPATA6, MAP4K3, ODF1, LAMTOR4, ZNF608, OBI1, COL11A1, MICU3, ZNF717, ZNF763, MKI67, SPSB2, PHEX, EIF4ENIF1, RBM27, RIMS2, RAD21, ZMYM6, IVNS1ABP, CMTR2, USP15, RNF217, SCAF11, LETM2, PRPF40A, MYO1B, USP26, SIN3A, CD1D, ELF3, HNRNPDL, PTPRK, STK38, NR6A1, DUSP16, RNMT, CD58, RPTN, LMBRD2, PXMP2, ZNF768, KLRG1, ERRFI1, ST8SIA6, GNPTAB, GPATCH8, ALB, GJB1, ARAP3, CCAR1, TET2, NAA15, EPHA2, ZBTB18, ACOT4, TPX2, ALPL, RIC8B, RERE, ETV3, MRTFA, TESMIN, SPAG11A, PPP3CC, PLK1, IRF2, SOX21, LNX2, SBNO1, KMT2D, MAP4K5, PIK3R1, KIRREL1, NKAIN4, IL32, APEX1, GPR137B, KAT6B, KMT2A, LARP1, ATP11C, FBXL3, HEPACAM, BRMS1, NRXN2, CLCN5, MARCHF8, CUL1, CDK12, SCAF8, RNF103, LDB1, AMBRA1, NPM1, P3H3, RTF2, SDC4, DOCK6, BRCC3, PIGB, SF1, FIP1L1, AADACL3, CD300A, AP4M1, TMEM165, SNRPN, GTF3C6, COL8A2, TAF15, CEP162, TOB1, MANEA, RUNX1, CSDE1, TKTL1, COPS4, SLC4A4, MAGEE2, YPEL2, MYB, PRB3, KCNIP4, TAFA1, UGT2A2, SPATA17, ABCB6, LRBA, PPP4R1, ARL6IP4, ZBTB20, BAP1, CYBRD1, MARCKSL1, MTFR1L, RBM26, VAMP1, GBE1, CFAP70, TP53, TP53BP1, ZNRF3

Column: 41467_2021_21707_MOESM6_ESM.xlsx-Top_500_TSGs-Unnamed_1
Caption: We found a subset of low density H3K**4**  Supplementary Data 4
Genes (498): SPRED2, ABL2, TSPYL2, ADAMTS20, CEL, MKRN1, ARHGAP33, AFF4, SENP6, TGFBR2, GATA3, GGNBP2, CFAP70, CTCF, DNMT3A, MORC4, NRK, BIN2, SCAF8, SMARCA1, PLEKHA6, CASP8, USP28, WT1, AMER1, CCAR1, ZFYVE9, CHD2, NAA25, LRIG3, MED1, E2F8, ATP8B4, MGA, ADNP, BCOR, TSC2, MARF1, HPSE2, CLGN, TKTL1, HLA-A, HLA-DRB1, NOTCH2, DDX3X, RBMX, MBNL1, SP3, ERRFI1, RUNX1, ZFHX3, HERC1, ZSWIM8, PCBP2, INPP4B, THRAP3, CTNNA1, PPP1R21, PTEN, AMBRA1, ACSS3, USP29, LARP7, TMPO, BAP1, ZNF395, VPS13A, LRPPRC, SCAF4, HEPACAM2, YTHDC1, KAT6B, SUZ12, RBM15, GPS2, SLC35F1, PTPRK, MAGED1, NCOR2, ZFP36L2, LUC7L3, THUMPD3, USP26, JMJD1C, KANSL1, RBM10, ARID5B, INO80, STAG2, TBX3, EBF2, ANKRD44, BCL10, SLC26A7, ST8SIA6, ATRX, ELF1, KBTBD7, SLC7A13, ZMYM3, NF1, PHF14, RGS12, BRD7, ALB, DNAJC11, SLC4A7, PDS5B, B2M, ELOA, PHF20L1, LIMCH1, GPATCH8, VHL, DIP2C, TAB3, MED23, NCOA2, TNRC18, WHR1, RPTN, FXR1, CNTLN, MARK2, ADAMTS19, TENT2, CTDNEP1, RFX7, IVNS1ABP, USP15, ELF3, RPL22, NAA15, ZNRF3, SIN3A, CSDE1, PRB3, ACSM3, PHF6, PBRM1, TIGD4, MLH1, RGS22, MAP3K13, COL4A2, PPP1R13B, CNOT1, DST, QSER1, MFRP, MGAT2, BIRC6, ARID2, CCDC38, ASXL2, CERK, ZNF658, SETD2, ITSN1, PKN2, DCHS1, KMT2B, PRKCE, ALDOB, FBXW7, RBM47, NUP98, ARID1B, PTCH1, NEK9, CHD3, ASXL1, ZNF750, MAP7D1, BICRA, TP53, IRF6, CHD9, ZBTB18, HAS2, DNER, SELP, RAD21, ZMYM4, WWP1, CCDC30, TOP2B, TESMIN, TCF4, LARP4B, TNPO1, RBM46, SMC4, ZNF142, PRKCD, PHACTR4, SLTM, ABCA5, EP300, FANCM, CCDC18, POGZ, TMEM131, ATF7IP, SIK3, INPPL1, GIGYF2, SUPT6H, CMTR2, CASK, SPRED1, BCORL1, CTNND1, BTBD7, CFAP47, MANEA, OBSL1, AMOT, UPF3B, TRAF3, TNIK, AFDN, SLC4A4, RB1, TMEM63A, SPTY2D1, RBM26, ZMYM2, CLSPN, KDM6A, CCPG1, ZNF292, NFE2L3, CTCFL, NLRC5, BRWD1, CR1, CLCN5, EPHA5, SCAF11, ZMYM6, KDM5C, KAT6A, ARHGAP35, CDC50A, ABCA10, CHD8, FUBP1, CBFB, UNC13C, RASAL2, PTPN12, MCPH1, TACR1, MAP4K4, RNF43, MYBL1, FOXA1, PPP4R1, CCDC15, PCNX1, USP6, ZNF234, RBM27, ITPR2, TGIF1, FAS, ZC3H13, NELL2, HLA-B, SMAD4, INTS4, RECK, GCC2, TBC1D10C, HERC4, TYRP1, WAC, MEN1, NSD1, MAP4K3, MAP4K5, FAT1, TAF3, BCL9, ID3, ARID1A, SMAD2, EPHA2, HAUS8, TNRC6B, ANKRD12, IWS1, MYO1B, SCAF1, ABCB6, USP9X, CIC, KCNT2, AJUBA, NEUROD6, NIPBL, KMT2C, INTS13, JAK1, MYB, DMXL2, MAP3K4, CDC27, CDK12, CNOT3, MAP3K1, CUL3, PNISR, ZNF451, UBN2, BRCA2, YLPM1, MYO6, LRBA, MBD6, RASA1, CDKN1B, DOCK11, ASH1L, ATP11C, ZNF319, DUSP16, AADACL3, CYLD, PHEX, PIK3R1, TRDN, DACH1, GOLIM4, GPRASP1, KMT2E, PRPF40A, ING1, RAPGEF6, AXIN1, PPFIA4, CUX1, KHDC4, NTRK2, IL32, ARID4B, ZFX, KDM3A, GSE1, CASZ1, WDR33, RXRG, SOX9, NUP205, PLCB3, KDM3B, CCDC88A, FSIP2, TET2, EML5, ZNF608, DOCK6, DEPDC5, IFNGR1, CREBBP, ARAP3, BMPR2, DDX5, ZBTB20, EIF2AK3, ZC3H18, STK11, KMT2A, MICAL1, ARAP2, SLK, RNF103, ACVR2A, NF2, MLF1, KANSL1L, PRPF38B, MSH2, FN1, WWC2, SYCP2, PUS7, NOTCH3, MAP2K4, BAG6, PCDH7, RGPD4, DENND4A, CDKN1A, ANKIB1, PPM1D, PLEKHM3, EPB41L4A, PEX1, TP53BP1, WDR47, AOAH, FOSL2, NPM1, CPEB4, LAMA2, PRKRA, ARHGEF25, RPL5, ATAD2, CDH1, PRDM5, MAP7D2, NRXN2, RPL18, SPEN, TCERG1, CCDC9B, EPG5, ATR, PSIP1, ERBIN, ARPP21, CEP290, TBL1XR1, ARHGEF6, GNPTAB, RNF111, CD1D, APC, DYRK1A, AP4E1, PABPC3, NEXN, ZNF225, GPR174, RC3H2, TTK, ADAM33, BRCA1, IFNGR2, DNAJC1, CARMIL2, RERE, SHANK1, INTS8, TCF12, NOTCH1, C8orf34, BTAF1, TRIP12, ZFP36L1, ARHGAP5, CFHR4, MLLT10, SMG1, SMARCA4, ADNP2, NFATC4, MBD1, SMARCB1, ACIN1, ANO3, CERS3, SLC9A1, SNRPN, SLC23A2, HECTD1, AMOTL1, PRRC2C, TCF7L2, TRAPPC8, MKI67, NCOR1, TMCO2, RBBP6, RALGAPA1, DHX15, RUFY2, ZMAT1, KMT2D, ACVR1B, ZNF492, ZNF318, DOP1A, TEX11, BLTP3B, LARP1, ATM, SESTD1, KEAP1, HNF1A, GAPVD1, CDKN2A, ADAM23, TAOK1, C2CD5

Column: 41467_2021_21707_MOESM6_ESM.xlsx-All_OGs-Unnamed_1
Caption: We found a subset of low density H3K**4**  Supplementary Data 4
Genes (997): SCN10A, SEZ6L, GALNT17, CCDC171, DCX, ZNF676, CEP128, SUPT16H, ZNF146, GPR141, PPFIA2, U2AF1, GRIK3, MYCN, DUSP14, MYO1E, ADAMTS19, HCRTR2, CAPN2, PPT2, CRIM1, KCNN2, TMTC3, SRP19, RUNX1T1, ZNF76, DCLK1, SH3GLB2, SOCS2, SIAH2, HMCN1, EXOC1, PGS1, MIB1, KRTAP1-3, ERO1B, CHD4, ERC2, HPRT1, GRXCR1, POLDIP3, TJP2, NUBP2, TAF4, XYLT1, PPP2R1A, SOS1, MRPL49, SCCPDH, TENT5C, AHCYL2, OR52W1, FLRT2, KCNMB4, MSH3, SLC5A8, PCBP1, POLE2, OSTN, PGM5, BTAF1, RSRC1, CFAP36, LRBA, RIDA, CNTN5, OXCT2, PALM2AKAP2, LPA, TCF7, DOK5, KIT, SLC9A9, GLRA3, SPARC, PAX1, ZNF844, GNG2, CAST, MAP2K1, PDE3B, ZFR, DRP2, LPAR1, GATA2, H3C2, KMT5B, RNF2, IRF2, TRIM67, FNBP1L, TKTL2, DCN, ACADS, SLC30A9, ATAD1, NCF1, TLR9, CDCA7L, IDH2, GGTLC1, SAP30, ENAH, STIL, CNOT1, FGFR3, GABRA5, EIF4ENIF1, SOX5, TRIM23, ZNF101, B3GALNT1, DYRK1A, PNOC, GFI1B, GK2, CLEC18C, MARCO, INTS7, WIPF1, PGAP2, MB21D2, PPT1, CACNA1E, GABRG2, TUSC3, EFNA4, IDH1, RAP1B, CUL1, SH3GL3, ATPSCKMT, GEN1, CACNG3, RNF220, SPPL3, SEC63, TNFSF12, KRT84, ALDH8A1, HPSE2, ZNF91, FMNL3, SGCG, NAALADL2, COL4A1, PCDH18, TPST2, UVRAG, OR5AC2, ZNF266, CRISPLD1, JAM2, GABRA3, PIK3R3, CD1A, CSMD1, NNMT, REG1A, PSMC5, MEF2B, KRTAP4-5, MECOM, ARHGEF33, NIPA2, FAM8A1, NR4A2, PLCG1, CNPY1, TRIP13, MYC, GRID1, DIRAS2, ATRNL1, HOOK3, MYO1D, NFE2L2, RAB3GAP1, PAN3, KRTAP19-1, GABRG1, BAZ2B, MAX, HRAS, IFT172, LSM11, SHB, KALRN, NAV3, KCNQ5, TRPC5, CEP135, ASTN1, ITIH5, UBL3, KIF1B, LCTL, TEKTL1, NRF1, ZNF678, ZFHX4, RECQL, TPK1, RIMS2, ACSM2B, USP25, ZNF160, ASB11, KCNS2, SATB2, STX3, JUN, RAB29, FBXO22, ZMYM5, RBM39, SIX6, DNAH8, COL22A1, GBP5, ZNF263, CACNB2, TRPS1, TEK, RBL2, PRPF8, DHTKD1, RIT1, ZNF136, XPOT, STK16, NUDT1, KLK8, DHX36, HS3ST6, ATP1A4, ERAS, POLR2A, CXXC5, MYD88, ZNF823, KAT2B, TBC1D3, TENT5D, DOK6, BNC2, H2BC18, ZNF367, ANKDD1A, SFMBT2, GGA2, BMERB1, NCAPH2, KIF20B, MAPK8IP2, PAX3, UPF2, DYNC1I1, SMOC2, LINGO2, PTER, SCN3A, MAP2K7, ZNF326, RBBP7, SPACA3, VPS50, PIK3R5, MLEC, NALCN, COMMD4, HTRA3, OOEP, NRAP, C8orf33, IHO1, SHPRH, CD84, PHF20L1, GTPBP1, MGST1, PRAMEF11, SPO11, SBNO1, ACBD3, HECTD1, GJC3, STXBP5, SMC1A, OR4M2, PSMA7, HARS2, CDH11, DENND3, CBLL1, ASB2, SYPL2, SHANK1, ROBO2, FZD6, CDH7, ATP12A, PDHA1, TRIM41, FN1, PLAAT1, MS4A8, KRTAP4-11, ZMPSTE24, ZNF302, GABRA6, NOL4, CSNK1E, TENM4, IQCF2, IGSF1, SETDB1, B3GALT2, PTPDC1, VAV1, PTPRA, RSRC2, CIZ1, OR2K2, DCC, UBQLN2, TNNI3K, OR5I1, DYRK2, MARCHF11, BCLAF1, SORD, NRG3, KIF5A, AR, NTN4, RPL39, MMAA, ATXN2, ANAPC1, COL21A1, SLC26A3, ODF4, TWF2, ATP1A2, CDKL3, NETO1, DPYD, CBLN4, LNX2, PLK2, SLC8A1, SAMD14, ZNF528, POTEG, IL36G, ZNF780A, AICDA, CARM1, MYF6, EPHA3, PCBP4, PSPH, STK32B, CAPN5, RGS22, SPOP, RIMS3, ZNF600, PURB, CXCL5, UBR5, COL14A1, G3BP2, RGPD3, PPP2CB, PTN, BRAF, AHR, KRTAP20-2, KIF23, TECTB, WDR17, ATP5F1B, OLFM3, SAMSN1, LRP12, NDUFA9, CCAR2, NUTM2F, NFIA, SPTA1, TRPV5, DAAM1, SEL1L, BATF3, FLT3, GRK3, OVOL2, BHLHE23, OSBPL6, KRTAP4-7, HMBOX1, FUBP3, DCHS1, ADGRB1, ZBTB24, KCNIP2, SAXO2, EGFR, ACSBG2, SEMG2, CPLX3, TLL2, NELL2, GPC6, SPATS2, CLEC4M, CNTN6, LRCH1, SF3B1, HPS3, LGALS3BP, HS3ST5, MDGA1, PDE10A, GALNT7, PLCH2, ZNF845, SULT1C4, DSPP, ITK, ZNF479, MYEF2, NELL1, NFASC, SOCS5, RCC1, APPL2, CAPN3, ARF4, PUM2, UTP4, NUF2, MYOT, ALDH1L2, DENND4C, NMD3, FAM184A, ZIM3, CHST11, BIRC6, PSMC3IP, QTRT2, TUBB8, HBEGF, CHRD, SFRP4, RNF148, ETV6, GRM1, ZNF180, MGAT4C, RNF141, STAG1, GPR107, DEFB114, ARL15, HESX1, PTPRU, CHERP, ELMO1, IGF2BP1, PDGFRA, MEF2C, TNFRSF19, METTL3, ADGRL2, KIRREL1, ZBTB7A, CAMK1, BCL2L11, CAPRIN2, PLN, NICN1, PREX2, MDGA2, ARHGAP12, KRTAP12-4, NSG2, HGF, REXO2, RBM15B, PCCA, GRXCR2, NRP2, MRS2, PRPH2, NIPSNAP2, ASH1L, CCDC60, KRT15, RAB13, AVPR1B, EPHA5, SOX6, ITM2C, HAUS6, DKK2, CEACAM3, NAPSA, CCNJ, SRL, MBOAT2, EIF2S2, COL5A2, KIF16B, PSMD6, LRP6, SCN5A, SPDYE5, HBS1L, TES, CPSF6, KCND3, ERBB4, INHBA, PPP1R9A, EBPL, SNAP91, PSMA3, TMEM117, AFF2, CPS1, CLYBL, FAM180A, POU4F2, ZNF836, SRC, ERBB3, GABRA1, EPHB1, EIF1AX, RHBDL3, ZNF563, H2AC1, CACNA1D, SMG8, HLF, TOX, TAF1L, LMBRD2, LIN9, GNA15, LZTR1, KCMF1, DIAPH2, PCMTD1, KLHL5, DGKI, LHFPL1, MAPK8, BAMBI, TXNL1, ZNF583, IL21, GRIA3, ZKSCAN7, SCAF8, DRC4, HDIP1, CHCHD4, PDE1B, OR5M3, TMEM267, ZNF442, ERBB2, POU4F3, SGSM1, PLXNA4, MLLT11, MT1G, MYF5, PRRX1, BLZF1, COL5A1, PCNX1, ARHGAP29, TCEA2, HLA-DRA, DHCR7, ST6GAL2, STXBP6, OTUD7A, ANXA6, YIPF4, LRCH2, KPNA4, GABRB1, XPR1, UBE2QL1, CDH10, TRA2B, CAPSL, SDK1, CNBD1, GRIA2, EID3, NRAS, SH3BGRL2, MR1, GPM6A, KCNMB2, GRM5, PTPRM, TNFRSF10C, GFER, NBPF1, SDHA, CORO2B, STRIP2, ZNF697, AQP2, ZNF521, MLANA, MANSC1, BORCS8-MEF2B, RNF5, TM2D3, KAT8, MARK3, TBX18, CFAP20, SKAP2, SPATA17, ZNF32, CLEC4C, MAPK1, EYA4, TMEM106A, SCUBE3, ANO1, PCDH19, AMPD1, CKMT1A, MYH2, MCM7, LCE2D, PPP1R12B, CCND3, CLDN10, NT5C3A, PRKCI, MUC20, MICU3, CPXM2, EZH2, TBX15, DYNC1LI2, POLR2B, ZEB1, COL1A2, SLC49A4, RTP1, KCTD11, RSPO2, SYNPO2L, TNRC6A, POGZ, NBPF10, ZFP14, XKR6, LUM, ZNF732, CACNA1H, IL5RA, KRAS, CADPS, EPHA4, CDH4, ZNF561, ZNF333, KCNJ5, PRSS35, POLE, HLCS, SEPTIN14, ATP9B, PHIP, SLC35G3, RGS7, PRKAG3, RASGRP3, LCP1, RAB3IP, FBXW11, IL17B, SOX17, STAC, GNG3, PIK3CA, KLF4, LPAR4, HECW2, NDUFS5, RRAS2, GPATCH2, ACTR6, RALYL, SMARCA2, KRT13, DMXL2, OPRM1, UGT8, IFNA10, IFITM1, TSC22D2, PER1, TINAG, CHD9, ZPBP, TRPM7, LY96, SELP, TCAF2, SMAP1, WDR7, HS3ST2, GDF11, USP32, EXOC3L2, GABRA2, KPNA1, KLHL17, ABI1, ZNF878, FGB, LAT2, HHIP, NENF, ADGRB3, ATP9A, FOXK1, GABRR2, ITFG2, BRWD3, CCT2, MFAP5, ERCC3, WIPI1, ETV1, PLCL1, KLK6, GJA1, ALK, GTF2E1, NSFL1C, ADRA1B, NTNG1, FRMD7, FBN2, CDH2, ONECUT1, WBP4, TOGARAM1, EPHA7, STOML2, SECISBP2L, BEND5, BCL7A, TMEM11, CD163, GTF2I, POLR2C, GABRA4, TGFA, ZNF665, S100A8, COL11A1, SLC25A13, OXR1, METTL14, AK8, DNAJB5, ZBTB7C, CHRNA4, IKZF5, MAP4K4, PAPSS1, DPYS, SLAMF1, FGFR2, ENOX1, CERS3, ZNF208, COPB1, CD5L, EML3, CPLX4, ZNF471, PDHA2, NUDT15, THRA, ZBTB37, DTX1, MTOR, MYH6, PIK3CB, LHCGR, ZNF117, RELN, STXBP5L, PPP2R5C, ZNF488, BCL2, RYR2, GNA13, SIPA1L1, RASGRF2, FBLN2, CPB1, PPP6C, OARD1, RAC1, ADGRL3, MGAT5, RPIA, CDH12, TMEM38A, ANGPTL5, RIC8B, HTR1E, FAT4, ABCB1, PTPN3, ZNF763, GSTO2, RHOA, KCTD16, MFF, TRPC4, ASB5, SORCS1, SLC4A4, SRP72, GRID2, PPM1E, SETD4, CTNNB1, CPA6, CATSPERB, CUL3, LELP1, CDCA4, PANK3, ANO4, FOXE3, ASCC3, MIPEP, MCUR1, CDC73, CHRNB2, IREB2, TLL1, TRIO, ADAMTS16, SMC4, ZFP2, MAGI2, KLHL14, GNAS, RIMS1, MME, NEDD9, TMTC2, BRSK1, TRIM48, LCN2, E2F1, COL9A1, TBR1, KCNA10, KLHL4, WNT11, DICER1, POSTN, TOR1A, MYO3A, FHL3, ZNF559, CEACAM5, EPX, ZNF485, OR9A2, EYA2, RBPJL, BTN3A2, GJB3, FGD6, NBPF9, MMP10, SMO, KIF25, ARVCF, PTPN11, SNTG1, SEMA3A, STXBP1, HK2, GLRA2, ZNF799, PDE7B, STAT3, P2RY8, CDC7, FUT3, RCOR2, MRPL32, MYH10, NSMCE1, SNAP25, INPP4B, TXNRD1, PTPRF, SLBP, ABCC9, RBM42, DNAJC24, DAO, DLG2, ASAP1, CACHD1, GNG4, EEF1B2, CCDC92, ATP4A, PI3, COL12A1, ENOX2, HPCAL4, BZW2, HTR3B, PDYN, CSMD3, AP1G2, ATG16L1, COL3A1, ZNF181, TMEM151B, JAKMIP2, KCNQ2, RRAD, INPP4A, KLK2, HDAC3, LACTB, TMPRSS4, PSMC4, MFGE8, CLCN1, POLM, GH2, UGP2, PPP2R3B, ATP6V0A4, CSNK1G1, KRTAP5-5, TCHP, ZNF774, AVL9, NUFIP1, KCNV1, CMAS, CD226, EPHA6, LY6D, NDUFA8, ZNRF2, TUBA1B, ABTB3, VANGL2, BMP5, LRP2, SLC12A2, PDE4C, NDFIP1, TRPC6, PLXNA2, ZNF454, AKT1, DCT, TAF1, VIM, GOT2, RAF1, MED12, SF1
